Source: Rummagene, which extracts columns of genes from supplementary tables. Genes are given as human symbols even where the study used another organism, and not in the table's order.

Genes (114): ACTA1, ACTB, ACTG1, ALB, ANXA2, ATP5F1A, AZGP1, BIN2, C1QC, C3, C4A, C4BPA, CALD1, CALML5, CAP1, CAT, CCL5, CCN2, CDC42, CDNF, CFH, CFHR5, CFL1, CSRP1, CST6, CSTA, CTSD, DCD, DEFA1, DSC1, DSG1, DSP, EEF1A2, F13A1, F5, FBLN1, FGA, FGB, FGG, FHL1, FLG, FLG2, FN1, GAPDH, GP1BA, GP1BB, H1-2, H1-3, H1-4, H1-5, H2BC18, H2BC21, H4C1, HBA1, HBB, HK1, HMGB1, HRG, HRNR, HSPA5, IGLL5, ILK, JUP, KLK7, KPRP, KRT1, KRT10, KRT14, KRT17, KRT2, KRT38, KRT4, KRT5, KRT6A, KRT6B, KRT77, KRT78, KRT80, KRT9, LCN1, LIMS1, LTBP1, LYZ, MANF, MSN, MYL12B, MYL6, PDGFA, PDGFB, PDIA3, PDIA5, PDIA6, PF4, PF4V1, PKM, PLEK, PLG, PRDX2, RAC1, RAP1B, S100A8, S100A9, SBSN, SERPINB12, TGFB1, TGM3, THBS1, TPM2, TPM4, TUBB1, TXN, UBA52, VEGFC, VIM
Column: mmc1.pdf-0-Unnamed_5; mmc2.pdf-14-Unnamed_5

Paper: PMC11573613
